Paper: PMC6290757
Gene lists read by software from the paper's tables and supplementary files (Rummagene). Names were converted to human gene symbols, whatever the organism studied; row order is not kept.

Column: v1.xml-Table_2-Gene; v1.xml-Table_3-Gene
Genes (5): CD68 IL6 CD14 CCL2 PTPRC
